Paper: PMC4260032
Source: Rummagene, which extracts columns of genes from supplementary tables. Genes are given as human symbols even where the study used another organism, and not in the table's order.

Column: bjc2014508a.nxml--Cohort
Caption: twice daily. The sequence of patient enrollment in each dose-escalation cohort is shown in **Table 4**  The sequence of patient enrollment in each dose-escalation cohortaNumberC1C2C3C4C5C6C7C9C8C10C11C12
Genes (8): C7, C4A, C5, C12orf57, C2, C3, C9, C6
